Source: Rummagene, which extracts columns of genes from supplementary tables. Genes are given as human symbols even where the study used another organism, and not in the table's order.

Genes (11): ABCE1 ABCA3 ABCF1 ABCG1 ABCF3 ABCG4 ABCB7 ABCC4 ABCA4 ABCF2 ABCB6
Column: v1.xml-Table_1-Human_gene_family

Paper: PMC3154572
